Paper: PMC4381081
Gene lists read by software from the paper's tables and supplementary files (Rummagene). Names were converted to human gene symbols, whatever the organism studied; row order is not kept.

Column: supp_gkv182_nar-00978-v-2014-File011.xlsx-mergePeaks_All_annotated_txt-Gene_Name
Caption: SUPPLEMENTARY DATA
Genes (419): ACP2, ACTB, ACTR2, ACTR3B, ACTR5, ADPRS, AFF1, AIM2, AKT1S1, ALG3, ALOX5AP, ANKRD13A, AP3D1, AP4S1, ARFGEF2, ARHGEF1, ARID1A, ARMC1, ASXL1, ATE1, ATF7IP, ATG14, ATG4B, ATP13A1, ATP5MF, ATRX, ATXN7L2, B4GALT3, B9D2, BCKDHA, BCL2, BCL2L13, BLTP3B, BRD2, BRIX1, BROX, BSCL2, BTG2, BTRC, C12orf43, C19orf81, C7orf25, CAB39L, CALM1, CAMLG, CARD8, CASD1, CATSPERG, CBFA2T2, CCDC124, CCDC167, CCDC174, CCDC200, CCDC43, CCDC86, CCDC90B, CD74, CD99L2, CDC45, CDK5RAP2, CENPL, CEP126, CEP350, CEP85L, CHD6, CIRBP, CLK1, CNNM2, CNOT1, COG1, COL12A1, COPS4, COQ4, COX20, COX7A2, CPEB4, CPNE1, CRADD, CRK, CSDE1, CSTF1, CSTF2T, CXXC1, CYRIB, DAXX, DDX17, DDX41, DDX5, DEDD, DENND4A, DLGAP1, DMAP1, DMTF1, DMWD, DNAAF5, DNAJC7, DNLZ, DOLPP1, DPAGT1, DYNC2I2, EBF1, ECH1, EEF1A1, EIF2D, EIF4G2, ELOB, EMG1, EPC1, EXOSC2, FAM193B, FARS2, FARSA, FBXL19, FBXO28, FBXO31, FEM1A, FGF21, FIZ1, FKRP, FUZ, GABPB2, GANAB, GART, GATB, GBF1, GDI1, GHITM, GLOD4, GRAP, GRPEL1, GTF2H1, GTF3C6, GTPBP1, GUSB, HAUS5, HCFC1, HDAC4, HEXIM2, HIPK3, HLA-A, HLA-DMA, HLA-DMB, HLA-DOA, HLA-DOB, HLA-DPA1, HLA-DPB1, HLA-DQA1, HLA-DQB1, HLA-DRA, HLA-DRB1, HLA-DRB5, HLA-E, HLA-F, HMGXB4, HNRNPA2B1, HNRNPD, HNRNPK, HNRNPUL1, ICE1, IDH3B, INO80, INSIG1, INTS10, IPO8, IPPK, ISCU, KAT6A, KAT7, KATNB1, KCTD5, KDM4A, KHDC1, KHDC4, KIF15, KIF2C, KMT2A, KMT5B, KNL1, KNSTRN, LARS2, LEMD2, LONP1, LRRC24, LRRC41, LRRC59, LRSAM1, LYRM4, MAP1LC3B, MAP3K14, MARK3, MCM5, MCMBP, MED25, MEMO1, METTL3, METTL4, MFSD11, MICU2, MKLN1, MKNK2, MLH1, MORF4L1, MPC2, MRPL46, MRPL48, MRPL52, MRPS15, MRPS28, MTO1, MUTYH, MXD4, MYBPC2, MYO1D, NAGPA, NARS1, NCBP3, NCDN, NCOA3, NCOA6, NDRG3, NDUFB5, NDUFS2, NDUFS5, NDUFS6, NELFA, NOP53, NPAS4, NR3C1, NRF1, NSFL1C, NTN5, NUDCD3, OLFML2A, OXSR1, PAGR1, PARP16, PARVG, PBLD, PCF11, PCIF1, PDE4DIP, PEF1, PEX19, PICALM, PICK1, PIP4P1, PNRC2, POGLUT1, PPIA, PPP1R10, PPP1R12B, PPP1R21, PPP1R3F, PPP6R1, PREPL, PRH1, PRKCSH, PRMT5, PRPSAP1, PRR14, PRRC2A, PSMA2, PSMB5, PSMB9, PSMC5, PSMD3, PSMD8, PTBP1, PTMA, PTPA, PTPRCAP, PTRHD1, PUM1, QRICH1, QTRT1, RAB22A, RAB4B, RAB6A, RAB7A, RACGAP1, RACK1, RANBP6, RBM25, RBM28, RBM33, RBM39, RCC1L, RCE1, REXO1, RFX5, RGPD1, RNF114, RNF169, RNF24, ROCK1, RPA2, RPGRIP1, RPL13A, RPN1, RPS11, RPS27, RPUSD4, RRM1, RSBN1L, RSRC2, RXRB, S100A13, SARAF, SBK2, SCYL3, SDF4, SENP6, SESN3, SF3B1, SFPQ, SFSWAP, SH3BP5L, SHLD1, SLC17A5, SLC25A53, SLC39A9, SLMAP, SLX4IP, SMARCD2, SMDT1, SMTN, SNX17, SNX5, SPACA5B, SPEN, SPHK2, SPRY3, SREK1, SRRM2, SRRM3, SRSF3, SSC5D, ST3GAL3, STRIP1, SUV39H2, SZRD1, TAF4, TAF6, TANGO6, TASOR, TBC1D14, TBL3, TCP11L1, TEX14, TIMM22, TM4SF20, TM9SF4, TMED10, TMEM101, TMEM131, TMEM79, TOMM40L, TOR1A, TPGS1, TPP1, TRA2B, TRIM26, TRIP11, TRMT13, TTC17, TTC31, TTLL11, TTLL9, TXNDC15, TXNL4B, TYW2, TZMP1, UBA52, UBE2G1, UBE3B, UBIAD1, UBN2, UFC1, USE1, USF1, USP21, USP31, VPS35L, VPS50, VPS52, WDR18, WDR74, XKR6, XPO6, YWHAE, YY1, ZBED5, ZBTB11, ZC3H4, ZC3H6, ZC3HC1, ZCCHC3, ZDHHC12, ZFC3H1, ZFR2, ZFX, ZMAT2, ZNF157, ZNF175, ZNF41, ZNF429, ZNF484, ZNF507, ZNF585A, ZNF595, ZNF613, ZNF614, ZNF615, ZNF649, ZNF672, ZNF688, ZNF689, ZNF747, ZNF764

Column: gkv182.nxml--Unnamed_1
Caption: previously described (45). Primers used in this study are listed in Supplemental Table S2. **1**  Gene expression fold change of select genes with CIITA-binding sitesGeneHLA-DRAHLA-DRB1RAB4BCD74HLA-DOBRFX5SBK2PRR14MKNK2MYBPC2ZNF672ZFR2TTLL9ZFP82B4GALT3HLA-EPUM1MARK3HAUS5PNRC2EBF1TXNDC15KAT7PSMB9ZNF157PARVGHIPK3LOC285819MXD4KDM4A
Genes (29): B4GALT3, CD74, EBF1, HAUS5, HIPK3, HLA-DOB, HLA-DRA, HLA-DRB1, HLA-E, KAT7, KDM4A, MARK3, MKNK2, MXD4, MYBPC2, PARVG, PNRC2, PRR14, PSMB9, PUM1, RAB4B, RFX5, SBK2, TTLL9, TXNDC15, ZFP82, ZFR2, ZNF157, ZNF672
